Paper: PMC7011154
Source: Rummagene, which extracts columns of genes from supplementary tables. Genes are given as human symbols even where the study used another organism, and not in the table's order.

Column: JCMM-24-2215-s011.docx-0-highrisk_snoRNPs
Caption: most high‐risk group‐related snoRNP genes genes were similar to low‐risk group‐related snoRNP genes (Table **S10**)  Click here for additional data file
Genes (41): ADAR, AIFM1, ALYREF, BATF, BCCIP, BCL11A, BCL3, BUD13, CDX2, CEBPB, CPSF6, CSTF2T, CTCF, DDX3X, DDX42, DDX54, DGCR8, DHX9, DKC1, E2F1, E2F4, E2F6, EBF1, EIF4A3, EIF4G2, ELAVL1, ELAVL3, EP300, ERG, ETS1, EWSR1, FAM120A, FMR1, FOSL2, FOXP2, FUS, FXR1, FXR2, GATA6, GNL3, GTF2B

Column: JCMM-24-2215-s011.docx-0-highrisk_snoRNPs_1
Caption: most high‐risk group‐related snoRNP genes genes were similar to low‐risk group‐related snoRNP genes (Table **S10**)  Click here for additional data file
Genes (41): GTF2F1, HEY1, HNF4A, HNRNPA1, HNRNPA2B1, HNRNPC, HNRNPK, HNRNPM, HNRNPU, HNRNPUL1, IGF2BP1, IGF2BP2, IGF2BP3, IRF4, JUN, JUND, KHDRBS1, LARP7, LIN28A, LIN28B, LSM11, MAX, MBNL1, MBNL2, MED12, METTL14, METTL3, MSI2, MYC, NANOG, NCBP3, NELFE, NONO, NPM1, NRF1, NUMA1, PBX3, PCBP2, POU2F2, PPARGC1A, PRPF8

Column: JCMM-24-2215-s011.docx-0-highrisk_snoRNPs_2
Caption: most high‐risk group‐related snoRNP genes genes were similar to low‐risk group‐related snoRNP genes (Table **S10**)  Click here for additional data file
Genes (41): OBI1, PTBP1, RAD21, RANGAP1, RBFOX2, RBM22, RBM27, RBM39, RBM47, RBM5, RBM6, REST, RTCB, RXRA, SAFB2, SBDS, SETDB1, SIX5, SLTM, SMAD3, SMAD4, SMARCA4, SMARCB1, SMARCC1, SMARCC2, SMNDC1, SND1, SP1, SPI1, SREBF1, SRSF1, SRSF10, SRSF3, SRSF7, SRSF9, STAT1, STAT2, TAF1, TAF15, TARDBP, TCF12

Column: JCMM-24-2215-s011.docx-0-highrisk_snoRNPs_3
Caption: most high‐risk group‐related snoRNP genes genes were similar to low‐risk group‐related snoRNP genes (Table **S10**)  Click here for additional data file
Genes (19): TCF7L2, TFAP2A, TIA1, TIAL1, TRA2A, U2AF1, U2AF2, UPF1, VIM, WTAP, XRN2, YTHDC1, YTHDF1, YWHAG, YY1, ZBTB33, ZC3H7B, ZNF184, ZNF263

Column: JCMM-24-2215-s011.docx-0-lowrisk_snoRNPs
Caption: most high‐risk group‐related snoRNP genes genes were similar to low‐risk group‐related snoRNP genes (Table **S10**)  Click here for additional data file
Genes (41): ACIN1, ADAR, AUH, BCCIP, BCL11A, BCL3, BDP1, BUD13, CDX2, CEBPB, CSTF2T, DDX3X, DDX54, DGCR8, DHX9, DKC1, E2F1, E2F4, E2F6, EBF1, EIF4A3, EIF4G2, ELAVL1, EP300, ERG, ESRRA, ETS1, FBL, FMR1, FOS, FOSL2, FTO, FUS, FXR1, GATA6, GNL3, GTF2B, GTF2F1, HEY1, HNF4A, HNRNPA1

Column: JCMM-24-2215-s011.docx-0-lowrisk_snoRNPs_1
Caption: most high‐risk group‐related snoRNP genes genes were similar to low‐risk group‐related snoRNP genes (Table **S10**)  Click here for additional data file
Genes (41): HNRNPA2B1, HNRNPC, HNRNPK, HNRNPM, HNRNPU, HNRNPUL1, IGF2BP1, IGF2BP2, IGF2BP3, ILF3, JUN, KHDRBS1, KHSRP, LARP7, LIN28A, LIN28B, LSM11, MAX, MBNL2, METTL14, METTL3, MYC, NANOG, NCBP3, NELFE, NFYA, NFYB, NONO, NOP58, NUMA1, OBI1, PBX3, PCBP2, POU2F2, PRPF8, PTBP1, RBFOX2, RBM10, RBM27, REST, SF3B4

Column: JCMM-24-2215-s011.docx-0-lowrisk_snoRNPs_2
Caption: most high‐risk group‐related snoRNP genes genes were similar to low‐risk group‐related snoRNP genes (Table **S10**)  Click here for additional data file
Genes (33): RO60, SLBP, SLTM, SMAD3, SMARCA4, SMARCB1, SMARCC1, SMARCC2, SMNDC1, SP1, SRSF1, SRSF10, SRSF3, SRSF7, SRSF9, STAT1, TAF1, TAF15, TARDBP, TCF12, TCF7L2, TNRC6A, TRA2A, U2AF1, U2AF2, UPF1, WTAP, XRN2, YWHAG, YY1, ZBTB33, ZNF184, ZNF263
